Paper: PMC5837750
Source: Rummagene, which extracts columns of genes from supplementary tables. Genes are given as human symbols even where the study used another organism, and not in the table's order.

Column: oncotarget-09-11794-s005.csv--Supplementary_Table_5_The_results_of_upstream_regulator_analysis_from_DGEs_based_on_IPA
Caption: (Tnf, Il1b, Il6, Il1a) and growth factors (Egf, Ngf, Fgf2) are all predicted active (**Supplementary Table 5**)
Genes (400): GCG, DRD1, IL1A, LMNB1, TNFSF11, PTCH2, EGR1, SMARCA4, MMP9, PRKDC, IL10RA, TNF, PPARG, NELFB, STAT4, TBL1XR1, RASSF6, OGA, SP1, TNFSF14, RORA, INSIG1, ADCYAP1, SKIL, N4BP1, FUT8, PARP1, REG3A, CEBPB, MET, ANKRD17, NR1I3, TET2, TFAP2D, EGFR, SOAT1, LYL1, BCL11A, EPOR, CD14, IFNB1, RB1CC1, EP300, NSD2, IL1B, MAPK7, TMBIM6, NTRK1, ATXN3, AP2A1, SEL1L, SMURF2, ADRB3, DDX17, IL9R, GCLM, HTR4, EIF4G1, RORC, MEF2C, MAPK9, IL2, CSF2, JUND, MAP2K7, IL13, C1QL1, IL17A, ELK4, IL22RA2, LCP2, FGF2, DNM1L, BMP15, ZFPM1, GLIS1, DNMT1, STAT1, NELFE, TOPBP1, CSE1L, FABP4, HOXB2, IPMK, RND2, IL18, ERG, ID3, SMAD3, ECSIT, RLIM, IL11, NFATC2, EGF, NFKB1, AXIN1, NEUROG2, IL10, SOCS1, KAT2A, CXCL1, HGF, MYD88, CSF3R, SDC1, NCR2, FGF1, GFER, EIF2AK3, UGT2B17, MNX1, HMGB1, IL31RA, STAT3, STAT5A, RELA, F2, MMP1, IL9, ZNF350, BMP7, SLC17A6, INSR, CD81, HRAS, GH1, FUT9, PRKCD, DUSP14, ERBB2, FOS, ELK1, ACVRL1, INHBC, PTEN, TGFB1, IL7, BRD2, ERBB3, FOSL1, FOXO3, TP53, FABP5, PHB2, CSF2RB, IL22, C5, ERBB4, CLEC1B, PRKCH, TLR3, BMP10, TP73, PPP1R15A, FADD, S1PR1, HOXA10, TAF6, PPRC1, CSF2RA, HOXB4, AGT, SMYD3, DDX5, INHBE, POLR3G, ACOX1, ESR2, FGF19, WNT5A, CTNNB1, RAPSN, PDE3B, TNFRSF1B, CXCL12, KLF3, GDF2, ID2, FOXM1, GPI, MTF1, CABIN1, GFI1B, HDAC4, IFNG, SLC13A1, TNFRSF1A, URI1, IL17D, CNTF, GCLC, NKX2-3, JAM2, TLR7, NPSR1, AR, KLF2, MAGEA11, FBXO32, PTPRE, SUB1, SCGB3A2, TRPV6, BMP4, TLR4, IL4, AFP, MYOD1, RNF20, APP, WWP2, HNF4A, HNF1A, RCE1, JUNB, INS, SMAD7, SRD5A1, JUN, KLK4, SMURF1, TRAF3IP2, PTPRT, CRH, SASH1, NOX1, SLC29A1, KRAS, BMP2, IL17RC, CTR9, KMT5B, HMGA1, STAT5B, TGFA, ARRB2, FAIM, BCL6, NKX6-1, CD28, RETNLB, JAK1, UGT2B15, SAMSN1, F2R, NFYA, MRTFB, EZH2, SOCS6, BUD23, SKI, SIAH1, RNF111, TICAM1, TGFBR2, VCAN, KCNIP3, NFKBIA, IRAK4, RAPGEF3, SFN, DOCK8, NKX2-1, IRF4, PPP3CB, XRCC6, SMARCA1, NGF, STK11, SIN3B, INHA, NR4A1, STRA6, ESR1, ZMPSTE24, POMC, AKAP13, SMC3, TFAP2B, APC, IL31, XRCC5, TP63, WNT1, CRKL, TFE3, RNF40, IGF2, SIRT1, IL10RB, PTPN1, USP18, JAK2, NFKBIZ, ACVR1B, CREM, EBF1, SYK, CFTR, PPP2R5C, STX2, MAP2K5, EPHB1, EPO, TRAF4, CLEC11A, TBK1, NLRP12, RPS6KA4, OSM, IGF1, ACVR1C, PTCH1, PGRMC1, PRKAA1, GSK3B, MED1, ADAM12, NRG2, PGR, SOX6, BMPR2, ATF4, RYBP, BMP6, PSMD14, LEP, IKBKG, DICER1, SMAD1, FAM3B, CLOCK, KLF10, ATF2, CREBBP, LIPE, TRHR, EIF3M, MAPK14, IL15, WNT3A, HIF1A, AHR, CEBPA, PTGFR, POU5F1, ARHGAP21, PTH, NR3C1, APOE, VIPR2, FOXA1, CD40LG, KMT2A, CTF1, CXCR4, RPS6KA5, PDX1, SIGIRR, MNT, NEUROG3, GFI1, PTPRJ, TANK, IL3, HDAC9, SOX2, TRH, MAX, MECP2, DCAF1, GRHL2, MYC, MRTFA, VEGFA, IFNA2, NCF4, CLCF1, IL6ST, MC1R, SMAD4, IL6, HSPG2, TLR9, AKT1, MAP3K5, NQO2, FANCC, CREB1, SIM2, MEF2D, IKBKB, CSF3, AQP1, CHUK, PADI4, NSD1, BAG1, SRF, RARB
